Paper: PMC12501262
Gene lists read by software from the paper's tables and supplementary files (Rummagene). Names were converted to human gene symbols, whatever the organism studied; row order is not kept.

Column: 41598_2025_18392_MOESM2_ESM.xlsx-Supplementary_table_1-IMDGs
Genes (30): C1QA, C1QB, CCR5, GZMH, EOMES, TREM2, SIRPG, CXCR6, FPR3, PDCD1, CXCL10, CD163, CXCL11, UBD, CCL4, APOC1, GZMA, SLAMF7, RGS1, MS4A6A, CXCL9, TNFRSF9, APOE, C3, CXCL13, C1QC, C3AR1, JCHAIN, NKG7, DUSP2

Column: 41598_2025_18392_MOESM2_ESM.xlsx-Supplementary_table_1-DEGs
Genes (499): COXFA4L2, ASB2, MYH11, GRHL1, PRRG4, CCL17, LPAR5, GOLM1, CMTM5, C19orf33, LAMP3, CAV1, UBQLNL, ENPP2, EML1, DST, GPX3, MFSD2B, HS3ST1, ESRRG, EDN1, CD276, ABCC6, CLEC9A, GAREM1, SERPINH1, APOC2, SERTAD1, IGF1, FOSL1, DTNA, NTRK1, LAYN, PLOD2, CTHRC1, TNS3, SPARC, PAX9, AKAP19, KCNQ3, VIPR1, FSTL1, ZC3H12C, TNFSF14, HSPA1B, SYT6, CLIC2, HTRA4, MEIS2, EPHA1, CADPS2, NDFIP2, DNAH6, SOCS3, SMIM24, GAL3ST4, FASLG, EGR1, NANOS1, GMPR, ESAM, GNG12, CTH, GZMB, PALLD, ACTRT3, CTNNA3, SIK1, WIPF3, SEC16B, MMP9, GABRB2, PPP1R27, CDKN2B, BAG3, FCGR2A, ST18, CISH, DLX2, SLC22A17, VWDE, GPR176, XKR9, SLC38A11, RASD1, RBFOX2, PTPRF, PIK3R3, PF4, DOCK4, PCNA, FCGR3B, COL23A1, TMEM52B, CSF2, ST3GAL6, PDZRN4, TNS4, XCL1, NES, RBKS, PDGFB, PRF1, TUBB1, TENM4, CPA6, PTCRA, ASMT, THBS1, S1PR5, TNFRSF19, CXCL12, EREG, NPY, PRKG1, ID3, BAMBI, KCNH4, SLPI, IL1B, SARDH, SLC16A10, CXCL8, CH25H, AZIN2, ADCY3, AXL, PSD3, PLEK2, PBX1, AMPD1, COXFA4L3, NR4A1, DAB2IP, CXCL2, TCEAL9, PDPN, CXCL3, GFPT2, CCL3, PMEPA1, MRO, IFNG, IGSF21, DKK1, NRGN, MCC, SOST, ITGA2B, LAMP5, ABTB2, ZNF331, OXCT2, SGPP2, ANKRD37, JAM2, HMOX1, TNFRSF4, TOX2, CRTAM, RGS18, DMRT2, ENPP5, BTNL8, IDO1, BMP4, PRDM5, GARIN4, LIF, ASCL2, ZCWPW2, DUSP8, PRSS23, SMIM43, BHLHE41, ADARB2, PDE5A, CDHR3, SERPINE2, SSPN, DIXDC1, TMEFF1, CLIC5, PRR15, HAS1, PCDHGA10, CCL3L3, RASL11A, MOXD1, NRIP3, MYRIP, RGS16, MYOF, FAM174B, CRYAB, PRDM1, CD200, PF4V1, ANXA3, MAOA, RND3, SFTA2, ETV1, CIMIP2B, EGR2, KRT86, CCR2, FABP3, BMP6, DCC, UGT8, MACC1, KLRC4-KLRK1, PROK2, CCND1, SHROOM3, ESRP1, GRIN2B, COL4A5, KSR2, SERPINB2, KLRF1, ATF3, GJB2, IL1A, CAVIN4, PHLDA1, EMP2, HSPA6, DKK3, PON3, EGR4, CDH17, PTGS2, ZBED2, C1orf54, FRAS1, SLC12A5, IL9R, SUSD3, KLRD1, ROR2, BAIAP2L1, MRC2, RASGRF1, SLITRK5, FAM149A, DTHD1, OLR1, TAS2R43, CCL20, CTLA4, DUSP4, KLRC4, SLC1A3, B3GNT5, FOS, CDH1, ADORA3, A2M, SLC1A5, TRIB1, PPP2R2B, TNFSF9, CIBAR2, MYEOV, DNAJB1, ACSM5, COL9A2, LGMN, UCHL1, MSC, ANKRD18A, C1orf21, PI16, AREG, TNFRSF12A, TMEM158, CD24, RCAN2, FRMD4A, LRG1, AFAP1L2, CTTN, PAX5, QPCT, TNFSF4, CLDN14, CAPN5, NPIPB9, FCRL6, HRH1, CD9, TMEM163, VMO1, ID1, ETV5, CCL4L2, S100A12, SMAD7, CLEC4E, GP9, AKR1C3, FXYD2, DMRTA1, KIF6, ADGRG1, RAB7B, DUSP1, DSG2, CSF1, DNAH17, IL1R2, VDR, DNAAF1, MYO7A, GLDC, TMTC1, TSPAN12, ITM2C, MAGI3, TSPAN15, NXPE4, EPDR1, PKP2, NR4A3, CD160, LURAP1L, NCR2, MMP2, GEM, FGFBP2, CCN2, HSPH1, S100A8, TLR3, TTLL7, ADGRB1, IGF2BP2, PPFIBP1, FCER2, TCL1A, SCN9A, ANTXR1, NR5A2, DNAJA4, TRNP1, TMEM40, RND1, SELENOP, CDK1, HBD, FCGBP, IL18RAP, WNT5A, GPR141, FNDC9, ULBP2, RTP5, ENKUR, MEIS1, OSM, FFAR3, IL2RA, FILIP1L, RGS13, CLSTN2, CLGN, MGAT4C, CD177, SRGAP3, ACKR3, TLL1, JAG1, PPBP, SEMA4A, HSF5, SNED1, CDKN2D, EYA4, CAMK4, E2F2, COL1A2, PALD1, IFNLR1, PLK2, CD69, ADTRP, SPINK5, EBF1, DAPK1, HAVCR2, P3H2, HSD17B14, EBI3, APOBEC3H, NDNF, GAS6, LGALS2, CCL8, SERP2, VCAM1, TCHH, HSPA1A, KLRF2, PIP5K1B, TIPE3, IL6, FRMD4B, BMF, KRT81, FGD4, FIGN, NUPR1, MMP19, INHBA, ANGPTL4, KIAA1217, PDCD1LG2, IL2, FLT1, CD200R1, OLFM1, PDGFD, SPRY2, SGCA, PGF, GNAL, OLFML3, PLTP, PMCH, CPNE7, CA8, SCNN1B, HOXD1, CD300E, RAMP2, CLDN1, VCAN, ITGA8, ADGRB3, CXCL1, ITSN1, CCDC144A, CX3CR1, LMCD1, BTNL9, SGK1, IER5L, CKS2, ENC1, XCL2, SPP1, BNC2, SLCO2B1, HSPA2, FXYD6, KCNS3, TSPAN7, NRP1, SNAI1, ITGB8, ADAMTS1, MFAP3L, CXCR4, CDKN1A, DEPP1, DIRAS3, TNIP3, POU3F1, BHLHE40, CFP, FXYD6-FXYD2, GNG11, PKIB, IL10, CLEC5A, CLEC7A, AKAP12, THBD, EGR3, CDH2, CADM1, FN1, TJP1, NRARP, RPRM, FCN1, ADRA2B, WFDC2, CTTNBP2NL, ADRB1, MERTK, ABI3, ZNF683, CST6, ESR1, LRRC2, ADRB2

Column: 41598_2025_18392_MOESM2_ESM.xlsx-Supplementary_table_1-immune_gene
Genes (132): CD79A, HLA-DQB1, MSR1, LTB, DEF6, C1R, IGSF6, IL2RB, HLA-G, VAV1, LST1, SLA, HLA-DRB5, CD48, CCL5, CALHM6, GBP5, SLA2, CD96, TIPE2, SIT1, HCK, HLA-DQA2, HLA-DPA1, UCP2, TNFSF13B, GZMK, SIGLEC10, WAS, LILRB4, MS4A7, EVI2A, MZB1, FYB1, SLAMF6, HLA-DOB, VSIG4, LAPTM5, NCKAP1L, AIF1, CCL19, SECTM1, SH2D1A, CTSS, CD3E, CYSLTR2, CD3G, ADA2, PTPRC, PTPN7, BCL2A1, SPI1, C1QL1, IGLL5, FCGR3A, ANKRD22, CD70, HLA-DRA, CD52, MPEG1, HLA-DMA, STAT1, LCK, CD86, CD14, HCST, CYBB, LYZ, RAC2, CD8B, LOC102723407, BASP1, CD37, FERMT3, CD5, CD27, P2RY10, ITGB2, LAIR1, HLA-DMB, MS4A4A, CCR1, LAG3, ARHGAP30, CD74, CCL18, SLAMF8, C2, CD4, FCER1G, CD2, C1orf162, BATF, SASH3, IL2RG, HLA-DOA, CSF1R, HLA-DPB1, HLA-DQA1, HLA-DRB1, CD84, APOL1, CXCR3, ALOX5, CTSW, GPR15LG, FCGR1A, TYROBP, SELPLG, RNASE6, CD3D, CST7, CD53, NCOR2, TGFBI, CD8A, SIGLEC8, PLEK, ITGAL, SAA1, RGS10, AOAH, MNDA, HLA-DQB2, EVI2B, LCP1, LY86, C1S, LSP1, CORO1A, IL10RA, GBP1
